Gene lists read by software from the paper's tables and supplementary files (Rummagene). Names were converted to human gene symbols, whatever the organism studied; row order is not kept.

Genes (6): CHD1, CHD2, CHD3, CHD4, CHD5, CHD6
Column: gm462.nxml--Sample_ID
Caption: Perusal of Table **2**  Genetic predictions and clinical phenotypes related to metabolic and cardiovascular disordersCHD-1CHD-2CHD-3CHD-4CHD-5CHD-6CHD-7CHD-8

Paper: PMC3967117
